Source: Rummagene, which extracts columns of genes from supplementary tables. Genes are given as human symbols even where the study used another organism, and not in the table's order.

Genes (587): ZSCAN22 PPP1CB MC1R VHL CLSTN1 TPD52 KCTD12 N4BP2 ZBTB38 FAM3C DDX1 KMT2C ACSL3 OTUD4 TMEM181 MLKL HEMK2 NEK7 ITPRIP HELZ STX3 KIF1B UHMK1 CAMSAP1 OSBPL11 RIC1 ACVR2B SH2D5 DUSP5 MREG HPS4 CDK19 ELK3 SLC26A2 TMEM161B PRELID3B ATXN1 LITAF CASP3 DSG2 IFFO2 STK38L TOP1 TUBB2A SCARB2 SLC1A1 DNAJA4 SLC39A10 HIF1AN DCBLD2 SLC39A14 BICRA OXCT1 LONRF1 TRIM37 RHOB MOB4 AEBP2 PHF6 ZNF746 SLC7A5 CPNE8 ZFP36L2 ZBTB34 SEL1L PIKFYVE EPHA5 OTUD3 PIP5K1C THEM4 C1orf54 ATP5F1B IL13RA2 TRIM2 RFX7 ENTPD4 CXXC4 NHLRC2 PPP2R5D TRIM25 CYP7B1 DYRK2 QSER1 NUFIP2 TET3 SMARCD1 VANGL1 LMNB1 NHLRC3 KAT2B PHACTR2 G3BP1 CEP350 BAZ2A AFDN ERO1A C8orf76 SCAF11 PITPNB UBP1 AP1G1 SLC20A1 HNRNPF EYA4 UBQLN1 ABHD17C MARCKSL1 CLCN3 MTSS2 IGIP CERS2 GNPTAB TDRD7 FAM199X ANKRD17 ZNF326 GSE1 ZNF827 DCUN1D1 CDK8 BBX SINHCAF B3GALNT2 RAB15 ANXA2 PNLIPRP3 SORT1 PPARGC1B GADD45B SESN3 MRGBP CCSER2 USP34 AASDHPPT SLC7A11 GABRA5 ATP2C1 ACSL4 MBTPS2 CLASP2 RIPK4 VCPIP1 TMEM144 TNFAIP3 KIF13A SELENOI TTYH3 EPAS1 SFXN1 BTBD3 FMR1 ACLY RETREG1 DHX33 PANK1 KLHL21 ZKSCAN8 MAK16 HRK ZFAND3 BZW2 ENAH AGAP1 PPM1K PRRC2C BCL9 KCTD9 HADH DYSF RO60 ZNF462 SFT2D2 CSRP2 POLR3K ZNF778 PRKCE USP3 ABCC5 MAPK8IP2 BLTP3A CNOT6 ZMAT3 AKT3 OTULIN RBM22 SLC71A2 MAPK1 AMPH SEMA5A FAM217B IREB2 USP14 HYCC2 ERLIN2 DLG5 AP3M2 CACUL1 USP9X ZCCHC2 RRAGC FAXC SOCS5 CCNJ BICD2 DCP2 TRIB1 ITPRIPL2 LIFR C21orf91 WNK1 STRN SOD2 SGK3 BAHCC1 ARHGAP32 G6PC3 CDS2 AP4E1 PARVA ZFX SLC12A2 SP140 RAB1A SLC9A1 RAB11FIP4 NUP42 LGR4 RHOQ PURA MOB1B IMPA1 ADORA2B SYNCRIP TMOD2 TFB2M EXTL3 LDAF1 BMPR2 TULP4 ASAH1 MRPS30 MAP1B TXNL4A CBFA2T2 ATM PSEN1 LRRTM2 SLC39A6 ATP11A TNRC6B FAABTP CD44 QKI ARHGAP5 CMIP PURB KMT2E SPTLC2 SACM1L TBC1D9 AGO2 PIK3C2B KHDRBS1 GPR137C LONRF3 RPS6KA2 ADIPOR2 FAM222B BCL2A1 RAB14 PHIP PDE8B TLK1 SGPL1 NOTCH2 ZNF24 PCNX1 AGO1 TGM2 MFSD6 MGAT4A VGF ZNRF2 PCGF5 CSGALNACT1 NR2F2 GCLM CAMSAP2 CAPN2 KATNIP DENND6A NDFIP1 PHF10 CUL4B KIAA1191 ARAP2 SEC24C SLC3A2 MAFB HIPK1 BHLHE41 RANBP9 H2AZ2 PPTC7 ITGB8 UBE2D1 NUS1 ATP2B1 SOX6 SERPINF1 ZC3H7A ATP8A1 HEXIM1 CSNK1A1 ATXN1L HAS2 RFFL SPAG9 TET2 GSK3B CARNMT1 LONRF2 SLC23A2 TM9SF3 UNG LCOR ZBED4 DCUN1D3 COPS7B MAGI1 SLC36A1 STX16 PTBP3 ITPR2 DCUN1D4 MGAT5 C6orf62 DIP2B DSTYK GNA13 CCNG1 AFF4 ADNP RAB8B ANKRD52 PYROXD2 VPS4B KPNA2 KPNA1 TUBGCP4 RALGAPB REL OSMR MAP9 ATRX HPRT1 CLTC LSAMP CPEB2 SMARCA5 MSMO1 XIAP SLC38A1 DHTKD1 SH2B3 PPM1A LNX2 PGM2 HSDL1 MLEC VAPB ARHGEF3 KANSL1 TMBIM6 RNF213 DIAPH1 PABPC1L BICC1 EED NLK REV3L TMED5 PSMC5 ASAP1 JAZF1 TANC2 GFPT1 NUDT3 JAG1 BCL2L11 IGF1R IGF2R CCNI CUX1 DENR TMEM33 RAB5A EZH2 DSC2 MAP3K9 ZFAND6 STMN1 ANP32E THBS4 MIGA1 EP300 ROBO2 HSP90B1 SSH2 BIRC6 PPP1R2 ATG4D DIXDC1 ARID1A TUSC2 ABR SGPP1 EMSY ANKRD11 FEM1C SLC1A4 ATOSA STMP1 PSAP MTMR4 TAF1 LMBRD2 TMEM65 TMEM201 NDST1 STAMBP G3BP2 PAFAH1B1 CA8 SPRING1 AGO3 STOX2 PATL1 PBX3 POU2F1 NAPEPLD HEY1 NSD1 MT-ND5 YARS1 ZFHX3 ZMYM2 PICALM LBR LYSET ETV5 FAM78A MSI2 APP SFXN4 ZFHX4 MCC ZNF706 ITGA2 WDFY3 SLC1A5 UBR4 DCAF7 ANO6 AARS1 TMEM192 CMC2 FGF2 TRIM23 INO80D PCLO PUM2 UBE2Z FUBP3 MEF2D UBE2F LARP4B PPP1R12A BLOC1S6 POMP PRR11 PIK3R3 PPARGC1A MCCC2 NDC1 HEG1 SHTN1 GAB1 MAP3K2 UBE2A MKI67 MAPK8 SMPDL3A FZD6 C9orf72 GPRC5B TXNDC16 RAB28 MCL1 JARID2 MON2 UBE2D3 PANK3 DIPK2A MTMR2 SPG11 RC3H2 TNPO1 SC5D KIF3A PDHX MYO5A VAT1 C22orf39 FAR1 NFIB SLC19A2 TRIP12 RAB11FIP1 SIKE1 ZBTB41 HIPK2 IRF4 ZNF207 TMTC2 RAI1 ZNF770 LATS2 HELLS REEP5 LIMS1 ZNF618 DIPK1A ZNF507 ERBIN FBXW11 PDS5B CLASP1 ITGB3 RCN2 GPD2 TSHZ3 PPFIA1 MAPK6 EVI5 MYSM1 MESD XPO7 TOB1 CHD4 SUB1 KDM6B CBX5 SYNRG TNKS PALS1 NPAS2 FBN2 GNB1 GRSF1 RAPGEFL1 BCLAF3 NF1 SAT1 MT-ND4L HUWE1 VEZT TNKS2 GDE1 TJP1 NPTN YWHAZ CASTOR2 ARHGAP31 CTDSPL C5orf24 EIF4G2 SLC22A23 MRTFB ZCCHC14 ZFP91 KDM3B SDCBP LRRC8D DMBT1 ABI2 PSME4
Column: 11658_2024_552_MOESM7_ESM.xlsx-miR101vssiCtrl_tarbase_heat_pad-Gene

Genes (36): MAP1B IGF2R RHOB MCL1 ATP2B1 TJP1 SLC20A1 PIK3R3 PRKCE NEK7 PSEN1 ATP2C1 HAS2 BCL2L11 CASP3 NOTCH2 SDCBP IGF1R GADD45B ADORA2B SAT1 APP XIAP AKT3 NFIB CD44 HPRT1 SOD2 ATXN1 AMPH ATRX ANXA2 SC5D ITGB3 STX3 REV3L
Column: 11658_2024_552_MOESM9_ESM.xlsx-Sheet1-HALLMARK_APOPTOSIS

Paper: PMC10909299
